Paper: PMC13384308 (part 1 of 2)
Gene lists read by software from the paper's tables and supplementary files (Rummagene). Names were converted to human gene symbols, whatever the organism studied; row order is not kept.

Column: pone.0353369.s002.xlsx-PRIMARY_CAF-gene
Genes (1758): RPS21 TMCO1 SIKE1 RNF167 ARF4 ATP6V1B2 ADIRF AKAP17A CHN1 WDR54 ARPC1B RPS14 TUBB UBE2V2 JUND PTEN APEX1 TIMM22 RPL3 C5orf15 CMTM3 HEBP2 AEBP1 SEC62 COX5A EMC3 MRPS18C HLA-F NELFCD LGALS3 HOOK3 CHPF MYH10 PCDH9 POLR2I ITGAV TXN PSMB5 PMVK BBLN CD200 CCL4L2 RACK1 RPP25 PTP4A2 TPT1 MCM4 EMP1 PFN2 PDLIM7 PSIP1 LHFPL6 CPXM1 TRABD TMED2 GLO1 SET TCEA3 NFIA ATP1B1 GAR1 GPC3 TSPAN4 HSD17B10 ARC NDN PLAT GRPEL1 GTPBP6 RPL18A CTSD CYSTM1 DDX18 YBX3 HSP90AB1 ELOB IGFBP7 LGALS1 RPL27 MT-ND3 LRP1 EXOSC4 MTFP1 WSB1 SH3BGRL SGO2 ACTA2 PARVA ANKH ZBED11 EIF6 FNBP4 ERGIC3 KRAS ATP5MK USP48 HMGB2 RBM8A STXBP6 ENPP1 WDR33 IFI44L APRT ADH5 MEST DDR2 CETN2 CA2 IFT25 ECM1 TBCA RBM26 PYURF DNAJB1 BOLA1 LMO7 PSMA7 SMIM10 CFH PLSCR1 EDF1 RNASEH2B OPTN TOP2A ST13 SMC6 CINP LGALS3BP SRP72 SPHK1 STMN1 A2M NBPF14 ERG28 PRSS23 TMEM263 NABP2 LOX SFPQ KCTD12 CCNI ATP5ME ANGPT1 HEXA UQCRFS1 MRPS11 ID1 ETV1 CTSB CLTC UQCRC2 UQCRC1 SPOCD1 CD59 MGP PRPF6 RRS1 NUBP2 DDX24 COX14 ANGPT2 AOC2 RABL6 ENSA CARS2 IFI27 ATRX ADSS2 ITGA11 GNB2 DDX49 COL10A1 CXCL14 B2M TENT5A HDLBP SDHC CDK16 NAA15 UBE2I SKAP2 GLMP SNRPB CAVIN3 CCK GSTA4 CTSK TBCB TAF7 PSMD4 IL6ST TRIM22 POLR2B GSTP1 PSMA4 FNDC1 MRPL1 PPM1G IFI27L2 NAP1L1 EIF3A PLAUR CBR1 ERH CS GPS1 IFIT3 RAMP1 SMIM20 PARVB CCDC12 DAB2 ZFHX4 BMP7 GUSB ACTR1B ILF2 LAMC1 MNAT1 COL1A1 MED28 PRR13 MYL12B C11orf96 DEGS1 RANBP1 HSPA1B STARD7 COL6A1 DPM1 DYRK4 RSL24D1 SCX GPR180 PGM1 SRPX HTRA1 ETFA ATXN10 PBX1 CDC5L MSH6 TRIM2 POLR2J EMP3 CASP4 CCPG1 CD14 MRPS35 COPS4 ASPSCR1 CRYAB CSRP1 C12orf57 GADD45G MTLN ENHO COMMD1 CTBP1 ARL6IP1 RPS12 PDIA6 CHD6 SLC75A1 NEU1 COX7B PPAN DDT CLSPN WDR43 FOXP1 TSR3 ABRACL COA5 DYNC1I2 NR4A1 ACP5 MOK SSU72 COPS5 GFER OLFML2B SAT2 CBR3 SSR3 IKBIP SSR1 SOCS3 NBPF19 MSH2 PLTP CCN4 CLTB PSMB6 VMP1 COX17 KHDRBS1 GJA1 CALM1 CDKN2A IFIT1 COX7A1 SNRPD3 NDUFA1 UNC5B H1-2 EIF4EBP1 RPS27L OFD1 ACOT2 HPCAL1 CCDC152 TRAP1 JOSD2 PRDX2 CDC20 TMEM45A AHSA1 NCAM1 IFITM3 DIS3 MYL6 MDK ZNF706 FUNDC2 KTN1 TALDO1 UQCR10 ATRAID FXN VWA1 EIF3D SYAP1 CEBPD RPL31 MORF4L2 IGFBP4 COL4A1 ZMAT5 LSM10 NT5C3B ZSWIM7 PRDX1 ZCCHC17 UBE2K DPY30 NID2 LYPLAL1 EBP MRPL23 ERI3 FN1 NOTCH3 DDX46 STAT1 MFAP1 SDHAF3 SEMA5A SOD3 TIMP3 MT-ATP6 CCT7 LRRC15 RAN CRLS1 MT-CO1 DCXR CAST KRT81 JTB GTF3A RRBP1 APOC1 CDK4 BRI3 DCN MCM3 RPS26 PCOLCE2 COX20 MT-ND1 TEX264 MTDH PCOLCE SREK1IP1 SNAP29 HNRNPH2 COMMD5 NASP SNRNP25 RPL30 MYL9 TGFB1 COL12A1 EEF2 MRPL15 HDGF CCDC124 RNH1 RILP RALBP1 IER5L ATP6V0D1 SEC61B FAM162A NPC2 COX4I1 LSP1 LAPTM4A EBAG9 NAA10 UBC EIF4G2 OAT BTG1 POLE4 MCTS1 EGLN3 GALNT5 COX7C TPM3 PARK7 STK3 RPSA HMOX1 PTGES3 HSPB7 HMG20B MLST8 LYPLA1 CHD4 OSBPL8 SLC27A3 POLE3 TNRC6B PMF1 RPL35 CD164 AUP1 CST3 ETFB TMEM150C MRPL9 SMARCB1 ALDH2 DRG1 ANAPC11 NPM3 GABARAPL2 KLF10 RPL38 OXA1L PIGT FAM50A RPS17 SDAD1 CDC42EP5 TMED1 HLA-DPB1 SLTM MVP TNC TUSC3 EIF3L SLC39A4 ATP5MC2 CLU FAAP20 RPS3A CD74 CDC50A LYAR CHMP2A FAM174C ASS1 LTBP2 COL9A3 HM13 TYMP TMEM141 SMOC1 EIF1 ID2 THY1 PHPT1 SERBP1 NNMT GSTO1 CALD1 FABP5 RFC1 TRIP11 METTL5 HEXB CCNB2 FOLR1 EFNA1 RAB13 HACD3 REEP3 SDF2L1 SYNGR1 TTC3 HMGCL SLC20A1 TMEM106C USP14 USP5 MAGOH LMAN1 KDELR2 NUCKS1 PCBP2 FKBP8 MYC SCFD1 FUNDC1 BMP3 DOK5 ARF1 PA2G4 BCAP31 FAP CLEC11A JMJD1C CYBC1 MRPL28 ARGLU1 ZNG1E ATP5IF1 TJP1 PHB2 CENPE COL3A1 MZT2B MRPS21 FKBP1A SUCLG1 PDCL3 MED10 CAVIN1 NHP2 RPL41 FARP1 PIGP SOD2 RANGRF SHC1 EPS8 PITPNB RPL14 SRGN MARCKS ASAP1 ZMAT3 NUPR1 HLA-E CHAD HPF1 GNAS EFEMP2 DHRS4L2 CALU UBE2J2 RBFOX2 EMC4 FCER1G HEY1 NDUFB3 RPS25 PTGDS RAP1B SNRNP200 SLC44A2 CCND1 MANBAL JPT1 NARF MRPS26 IDH3G SCD5 SF3A3 OS9 TMX2 UTP11 KCNN4 OMD FOXC2 FAH IFI16 TM9SF3 FIP1L1 SWI5 C22orf39 CANX MTX1 RPS15A COL18A1 GSTA1 CDH15 CACYBP PLAU PNN TAPBP RPS10 TSPAN7 NEDD8 HNRNPC APH1A MRPL30 FBN1 SELENOP RPL22 ALG8 FRG1 CENPX EFNB2 UFC1 GUK1 POLR3K ZNF22 DNAJC3 ARHGEF6 SMC2 DIPK1C HAX1 UBE2E3 TSC22D3 HNRNPA1 HSP90AA1 SNRPA1 RPL34 APP EPAS1 ASPM RBMX FLAD1 CGREF1 ORAI1 COL14A1 NIFK CLMP ASPN KGD4 IER2 C1QTNF1 NDUFC2 CASTOR1 MMP11 YWHAQ ENAH EIF1AX CHCHD10 SH3GLB1 FAM32A RPL13 SRSF6 CCDC80 LTAP1 TMEM167A POLR2L CTSZ RPA1 LMO4 JAG1 CPE CCL3 UCHL1 DDX5 NUTF2 GGH PUS7L SRSF3 CRK HOXC9 DDX39A RPS27 NR2F2 NDUFB7 SRPK2 DIPK2A LYZ MFAP4 LOXL1 VCAM1 FBL CYTL1 PTN PPIE GPX8 PANX3 HLA-C CAPG GLOD4 CYBA IFI6 CIAO2A HMGB3 AIF1 PITX1 NUCLEOLIN ANKRD28 PAPPA LRIF1 RSPO3 KRTCAP2 PTGES SLBP SPATC1L C14orf119 LSM1 GPAA1 TIMM17B SPRY1 C14orf132 PSMB7 USP11 FLYWCH2 VAMP2 C1QBP MRPL20 SNX3 RPS16 MT-ND4 TTC31 EIF4E S100A16 B3GAT3 ITGA10 NME4 LEPROT SF3B6 PKM PDGFRB COL8A1 ACTR10 UBE2Q1 HNRNPH1 SEMA3B PDGFD LTBP1 ACO2 EIF4H C21orf58 TCEA1 FAM3A TPI1 C19orf53 NBN PRDX4 SAP25 USP1 DGCR6 LRRCC1 FNDC3B UBAC2 APOO CEBPZ NDUFS4 DAAM1 KRT86 GAPDH PSMA3 RHOC SRSF7 SORBS2 POLR3GL TOMM7 NDUFB11 UCHL3 RCN3 ECI2 LBH SNRPN ATP5PF RPL4 EMID1 BOP1 TEX30 MT-CO3 FRMD4B TXNDC12 S100A10 LIMCH1 SNAI2 NPW ANKRD12 HCFC1R1 RAB2A NICOL1 TERF1 TUBA1C TCF25 SNTA1 GET3 MMP9 MMP23B ATP5PB SURF6 SCAF11 RPS3 NKAP IFI44 B4GALT1 AQP1 CIB2 STK24 NTHL1 ACP1 DHRS1 LAPTM4B UACA PAFAH1B3 MRPL22 EGFL6 SERPINE2 RSL1D1 RGS3 DGUOK WNT10B AKR1B1 VIM CCDC167 NME1 RPL22L1 RAB14 KLF6 MAP1LC3B TMEM50A MAGED1 GDI2 NAV3 SP100 STAU1 TCEA2 PQBP1 USP12 NONO ID3 NAA38 ELOC LIMA1 RPS15 SRP54 OXLD1 CRELD2 SPATS2 GAS6 DDOST CRISPLD1 NOL12 UQCR11 AXL RBX1 PXMP2 PNRC1 LAMTOR2 COMMD10 PHGDH RABAC1 PMM1 AKR7A2 IFITM2 SMC1A STAT2 UBN1 VPS28 NACA MRPS5 DERL1 PARP14 QPCT RALY LUM C1QTNF3 DNAJC15 RPS2 HLA-DPA1 PTBP2 PPP4R2 CUL4A SCAND1 MRPS34 ATP5MC1 CFD CRIP1 BRIX1 SLC25A4 DGCR6L BLVRB RPS11 CHD9 RPS29 YWHAE ABCE1 RPAIN ZBTB20 DMP1 EIF4A2 DAD1 PGAM1 ENO1 RGS10 NDUFA13 PAICS MNS1 PRPF40A C1QTNF2 BPNT2 DERL3 ECI1 LDHB SF3B5 GANAB TOP1 ADAM12 TECR RPL9 BGN HNRNPM ARF6 S100A13 EIF3E NGDN XAF1 SSNA1 SIVA1 AURKAIP1 TCEAL9 COA8 MAGOHB MPHOSPH10 CNDP2 SRP9 CD248 COPZ1 RRP7A CSRP2 PSME2 C12orf75 SMIM26 CLN5 HERPUD1 POLR1H CCDC85B RPS7 TPM2 PMP22 NDUFA8 NINJ1 CNBP NDUFA6 SMIM10L1 STRAP SHOX2 DYNC1LI2 PLK2 TNFRSF12A TMEM258 GRHPR IFNAR1 TXNDC17 MX1 IFT27 WLS PGP CD68 FKBP3 PELP1 DKC1 FXYD6 COXFA4L2 EIF2S2 DPM2 PRKAR1A RPS4Y1 APOE POLR2K PPA1 FOSB NCOR1 KPNA2 CCDC82 AK1 GALM PAPSS1 CCSER2 PSMB2 SNW1 LAMB2 SNRPG NHERF2 EMP2 NDUFAB1 PHLDA3 DPP7 ZNF326 RPS28 TATDN1 AKAP8L MRC2 GINM1 TMEM70 PAQR4 TCIRG1 PLAAT3 FAHD2B SLC25A11 C8orf33 RPS8 TAGLN2 PRCC RGCC FTL CENPA TNFAIP6 OGN NAXE NEMF PSMB8 PDZD11 EMD CCDC91 DPT NSD3 LAMP5 RPL32 DARS1 ISLR CRABP2 LSM5 PSMD3 IGFBP6 GADD45B MT2A LAPTM5 ANP32E ATP1B3 TACC1 VPS36 SRPRB RXYLT1 HLA-DRA HMOX2 FUS SON ITGBL1 PLAAT4 DDIT4 P4HB GALNT1 DYNLT1 HOXC10 RBBP4 URI1 CNPY2 REEP5 COXFA4 NDUFB9 OBI1 IGFBP3 PARP1 RPS19BP1 ACAA2 MRPL24 TSPAN15 HMGA1 RBBP7 RAB5IF LPP MESP1 ZFP36L2 DEK RPL36 CYB5A CALR IFNGR2 RNASE2 RTF1 PRAME SSR4 POLR2F CTHRC1 DAP CAPZA2 PAIP1 MAGEA3 RFLNB PRMT2 CD81 CISD3 SLC25A5 SPARC NARS1 ADISSP GET1 TFPI KRT10 EPDR1 DDX1 UBE2C PTGR1 H2AZ1 SFT2D1 SFRP4 CCT5 MGLL CTSC REV1 MYL6B PCNA DEPDC1 FAHD2A CRIP2 HLA-DRB1 SSBP4 IFT38 PRIM1 RPL26L1 TM9SF2 FGFR2 DPM3 HNRNPU SLC29A1 NCBP3 RBM39 PTH1R PEMT PPFIBP1 SP7 COMMD4 LEO1 GABARAP MRM2 TUBA1B SH3BP5 CCDC102B DDX27 PRDX6 POSTN FUOM CTTN TSPAN31 PSMB9 CZIB ALDOC TOMM22 ARL4A LY6K RPL35A EEF1A1 BST2 SUMF2 INTU EIF5A PFDN5 PTTG1IP NXT2 RPL29 TPST1 WIF1 TMEM147 OAF MCM6 NES PHF20L1 IRF7 WASF2 PLEKHA5 COL1A2 DNTTIP1 PDCD6 CENPF RPL11 ZCRB1 DBP SEC14L1 POP4 SSRP1 PPIC COA1 RRP1 ISCU ITGAE EGR1 MYG1 CKAP5 PUF60 BASP1 SIGIRR RWDD4 XRCC6 TNFSF10 FTH1 NUCB1 CCT4 MRPL13 PMAIP1 COQ4 RPL17 SAMD11 CDKN3 IFI27L1 FN3KRP RAB11FIP1 HTRA2 FAM110B FOS LTC4S HIKESHI ARL6IP5 COL6A3 SRR MXRA7 MXRA8 INSIG2 VCAN SCP2 MPLKIP PLS3 GPX3 RFXANK GAL CTNNB1 KERA HLA-B RPL19 MRPL51 PDIA4 RAB32 SULF1 MKI67 C1R DLC1 S100A6 KRIT1 RNASE1 FGFR1 TPX2 PIGH LITAF CSTB RBM42 FKBP11 CHCHD2 PRELP CCDC90B COMMD6 CYBRD1 MYCBP2 ARMC1 FANCL NUSAP1 PBDC1 MDH2 LMNA PDGFRL XBP1 PABPC1 PRKDC PFN1 CD9 VDAC3 MYLK SUB1 COX6C RPS27A SNU13 IVNS1ABP NUDC RAE1 CCDC47 TIMP1 SEC11C MT-CYB MXD4 MRPL4 IPO5 CSAG1 HLA-DQB1 EXOSC9 CKB SRM NAMPT EEF1D REXO2 RPS20 AHCY CCNQ NRP2 PPA2 CYB5R3 HIF1A CAPN2 CISD2 TIMP2 POLD2 HADH CDC16 RPS5 MEGF10 WDR45B IFITM5 GPATCH4 RGS16 UPF3B CBX5 PHF19 VDAC1 BRD2 MRPS28 LRRFIP2 ENO2 ATP5MG CDKN1A HMGN2 OCIAD1 MT-CO2 MEPE TIMM21 SATB2 CCN2 MYO6 CARD16 RPL8 GLIPR1 PDLIM2 TP53 RPL18 PSMC2 HLA-A COPS3 POLR2E RPL15 EIF5B VDR NOP56 PHF5A ARIH2 TMBIM6 RTRAF WFDC1 HSPA9 TM2D2 PRRX2 CREB3L1 ARPC5L C1orf54 IGFBP2 SMARCA4 SERPING1 MEF2C MFAP2 DSTN URM1 BAZ1A P4HA2 TRAPPC3 RPS23 LRRC17 COPZ2 SLC35B1 DUSP1 RHOBTB3 N4BP2L2 LAGE3 CCDC28B ENY2 RPN2 KIAA1217 ATP5F1C SPP1 MGST3 TOMM20 RAD23A MSMO1 PLOD1 MAGEA6 H1-10 ANAPC16 PCID2 RIN2 FAM120AOS RDX RNPS1 CD151 TPM1 TAGLN RBP4 MMP13 SLC25A6 ROR2 RWDD1 THAP7 MXRA5 UFD1 MDH1 NDUFB8 SH3BGRL3 PSAP HAUS7 CHMP4B GON4L CLIC1 IMMT SYNJ2BP MAFB SRRM2 RPL36AL CWC15 HINT1 CARHSP1 TFDP1 FOSL2 KCNJ15 ATP6V0E1 POP7 RCN1 PHLDA2 ACTG1 VAMP8 SEPHS2 UBB EIF4A1 UBE2B FCGBP ESD GRP CHMP5 VKORC1 LKAAEAR1 FMOD FGF7 RPL5 DBI DNMT1 TXNL1 RHOD CADM1 HAPLN1 FDX1 CNIH4 SUPT16H YWHAB CRYGS LAMP1 EPSTI1 RPLP0 H4C3 VBP1 MTHFD1 SHARPIN RPA3 RPL10 MT-ND5 TMSB15A MAN1A2 CYP1B1 TBC1D4 MSRB2 SRSF5 FAM114A1 TUBA1A CEP57 PPDPF NDUFA9 SNRNP40 TMSB10 COL5A2 HNRNPDL GDF11 CCN1 NDUFAF3 KAT2A BOD1L1 HMMR PEX2 PDLIM4 LPL CDC37 SHMT2 MRPL37 MRPL40 OGFOD3 GPX4 DNAJC8 HAAO EBPL CTDNEP1 MARCKSL1 POLR2A CD44 PRPF38A H3-3A ANXA2 CCL3L1 ATP5MJ TMA16 MKNK1 TSEN15 IFI35 RPL39 C11orf58 RRP1B RPL7A SOX4 ANTXR1 CCT3 PALLD AIMP1 BIRC5 KRCC1 SERPINF1 ARPC2 SLIRP MPC1 PDAP1 HMGN3 UBA1 PLAC9 TMEM256 ROGDI RPL37 PDRG1 YPEL3 COL4A2 TNNC1 SQLE CIAO2B MRPL52 ARF3 TPP2 BEX3 ARL2 DNAJB9 SH3PXD2A IBSP EIF2S1 NT5E TMED10 MT-ND2 DUS1L ATP5F1B SDC2 RAC1 EML4 MFGE8 COL5A3 MYL12A SLC25A3 UBE2L3 MIF LEPROTL1 SELENBP1 HABP4 MYO1B RPS4X SLC2A4RG ZFTRAF1 IER3 SDC4 GTF2A2 RBM25 MDFI CKLF FEZ2 HMGN1 SEC11A TXN2 SLC52A2 SUGCT ALPL UBE2A TGS1 TNMD CCNB1 ARPC3 RPL26 EVL ACYP1 EIF3K POMP SMDT1 ARL4D IGFBP5 PSMB4 NECTIN2 SMC3 LRRFIP1 H1-0 JPT2 RPL6 GEMIN2 LAMTOR1 SIRAL2 BLOC1S1 CCDC88A NDFIP1 BCL7C PRMT5 CKS1B TCEAL8 UBE2L6 FHL1 DNAJC21 SSR2 NPB B9D1 FHL3 SNX7 THBS2 CTNNAL1 IRX3 IL32 BSG TIMM9 TMEM50B CHTOP MT1X STMP1 EDIL3 TYROBP SELENOW PLIN3 ISG15 YWHAZ PALMD RASL11B DCAF13 PCBP1 UQCC4 ANP32A PDCD4 THBS1 ZNF24 CDIP1 SNRPB2 MCM5 PAXX RPS24 MED31 MPST FSTL1 EIF3H RIDA PRSS35 ASPH MLEC ARF5 FAM20A NMB SRD5A3 INTS6 NDUFAF8 NXT1 HNRNPAB PSMG3 MRPS15 UXT AHCYL1 METRN PPP1CB SPATS2L OAS1 GGT5 THOC6 SAMM50 RBMX2 ECH1 UPF3A TPD52L2 NSRP1 CSTA PPIG NENF NBL1 RAB18 TGFB3 CHCHD5 IDH2 KLK4 TMSB4X GMFG NME3 RPLP2 LY6E CEBPB RPLP1 TGFBI ITGB1 PGLS OXCT1 SNRPE GLRX5 LY96 CCL2 CLNS1A CCT2 IFIT2 CKS2 IMP3 ACTN4 CENPV SELENOM TOX4 PDIA3 COL6A2 ENPP2 GSTM3 CERCAM NDUFB10 GOLT1B VDAC2 ATP5MC3 ATPAF2 GLRX FXYD1 ANP32B PPP1R16A CD320 FLNA ITM2B INTS11 HOXD9 ARL1 ASAH1 TSC22D4 RRAS CYC1 BMP8B COL5A1 EIF5 MMP14 RPL7 YBX1 TYMS CRIPT MT1E RHBDD3 RPL36A ANXA1 MAF1 RDH11 STUB1 TRAPPC1 PIP4P2 ATG101 PPP1CC SCAMP3 NQO2 PITHD1 MLF2 CTNNBL1 OLFML3 S100A4 BAX C1S COPS6

Column: pone.0353369.s002.xlsx-apCAF-TMSB4X
Genes (321): RAC2 CTSL SCAMP2 ATP5F1E ARL4A PILRA JAML SAMHD1 RAB5C TMBIM4 CD44 CCL4L2 STAB1 DOK2 SLC2A3 RHOA RBPJ CTSD ZYX ARPC4 PHACTR1 GLRX PRR13 LIPA DUSP1 HAVCR2 HLA-E HLA-DRB1 CTSS GRN CSTB GPSM3 CTSC CTSB KLF6 RGS2 CD4 HEXB LGALS9 PLAAT3 ZFP36 ATP6V0B SGK1 SKAP2 UNC93B1 CSF1R CCL3 ASAH1 LRRFIP1 PYCARD BRI3 F13A1 CD37 REL CREG1 LAIR1 GPR34 CXCL3 IER3 PLXND1 IFNGR1 ALOX5AP HSD17B11 AIF1 HCK PLIN2 CD83 TMBIM6 CYRIB PLSCR1 HSP90AA1 FTL PPP1R18 UBE2L6 SPINT2 LY96 CREM PLTP GLUL ARHGDIB RENBP GRB2 RGS1 ITGB2 HLA-DRA LYZ AP2S1 CXCL8 HLA-DQB1 H2AJ FOSB CD74 EVI2B SRGN CST3 RBP7 MS4A7 NCF4 DAZAP2 CD163 PTPRC FCGRT LAMP1 TMEM176B MS4A6A GMFG PLEK FOS SNX3 CAPG RNASE1 RAP1A FTH1 SAT1 PTPN6 MAFB NPC2 ZFP36L2 COXFA4L3 C1QA CD93 ACP5 G0S2 TREM2 RNF130 OAZ1 SPP1 ITM2B UCP2 IGSF6 CFL1 LAPTM5 FCGR3A C5AR1 GPR183 MRC1 TBXAS1 RILPL2 RHOB FXYD5 TXNIP IER5 FCGR2B GLMP ATP6V1F RAP2B FCGR2A CTSH WAS CYBA SPI1 RNASE6 EGFL7 BLOC1S1 APOE AKR1B1 ATP6V0E1 PFDN5 UBC MT-CO2 LGMN HMOX1 ARF6 CNPY3 HLA-DPA1 PFN1 RASSF4 ZFP36L1 MARCKS TNFSF13B CITED2 THEMIS2 PNRC1 FABP5 CCL2 PLAU HLA-A ARPC3 CAPZA2 FGL2 C1QC NDUFC2 DBNL PLD3 CD33 MKNK1 NFKBIA AP1S2 RAC1 GIMAP4 COTL1 APOC1 HLA-DPB1 HSPB1 CASP1 RGS10 PSMB9 VSIG4 CCL4 CPVL MS4A4A SELENOP LAP3 RAB32 MT-CO1 HCLS1 HEXA B2M MYL12A EFHD2 TYROBP MNDA EVI2A ARL4C MPP1 LSP1 HPGDS CD68 TUBA1B HLA-DMA EVL C1QB S100A9 CTSA CD63 MSR1 HLA-C GSTO1 FCER1G BAX FYB1 CD14 TWF2 MGST2 SLC25A5 CCL3L1 TPM3 GYPC SQOR BST2 CD302 LTC4S SDCBP CSTA CXCL2 C1orf54 HLA-B RHOG C3AR1 LY86 FERMT3 GPNMB CD53 CALHM6 HSPH1 PTPRE CCDC50 CARD16 RNASET2 DAB2 CXCL16 STXBP2 DUSP23 APLP2 FPR1 ADAP2 RGS19 ACTB TPP1 IFI30 HLA-DMB NAMPT TYMP FOLR2 SH3BGRL3 CTSZ FCGR1A ORMDL2 FCN1 ARRB2 IL18 PPP1R15A ICAM1 ATP6V1B2 SERPINB1 VSIR NUP214 LILRB4 HNMT OSTF1 CYBB FRMD4B PLAUR FUOM HCST LPAR6 M6PR VAMP8 ARHGAP18 PSAP ARL6IP1 MAF C1orf162 HBEGF TMEM176A LCP1 CORO1A LST1 VWA1 GABARAP HLA-DQA1 LGALS3 ARPC1B CD86 CLEC2B GLIPR1 CD300A BLVRB MFSD1 SOD2 LAMTOR1

Column: pone.0353369.s002.xlsx-RECURR-gene
Genes (2424): ATP5MC1 OSMR SUMO3 TRIB3 FAM174C PARK7 H2AC25 MGST2 CFAP36 NCF2 RPL35 BCL2A1 KLF6 ZBTB20 THEMIS2 PPP1CB FASN RAP2B PCMTD1 HPGDS MRPS26 EIF2AK4 CTSS NAPG NPW NT5C3B TMED10 STC2 DKK3 TUBB CADM2 RACK1 CNBP IMP4 FIS1 ZNF292 PSMG4 ST13 CLN5 MYH9 BGN DDIT4 MYL12A NOC2L HSPB1 MRPS18C GPI MTHFD1L SERPINI1 MAGEH1 GIMAP4 UBA1 DAD1 BUD23 CREM ANAPC16 PTTG1IP SHMT1 YWHAB THBS1 GPX4 COL10A1 C1QB OGT LRRFIP1 DOHH CCNDBP1 TLE1 NUDCD3 CCL4L2 P4HB PMPCA VSIR WIF1 SUN1 CALM1 DDB1 ZRANB2 NME3 PHLDA1 CRIP1 MAP9 MNDA MRPS18B CCL3L1 HIF1A EGR2 RNPS1 METRN RPL23A OTUB1 TMEM18 STK17A HSP90B1 NUFIP2 ATXN2 ID4 GTF2F2 POLR3D EML4 GUSB NFKBIA MYL6B GSTO1 JUN RPL3 WNT5A STAT3 SUMO1 FN1 ANP32A FSTL1 WDR54 DCP1B ERV3-1 NXPH4 DDX17 ZNF33B SNORC EIF4E2 CRISPLD1 SLPI RBCK1 COXFA4 HSPA9 TAF9 ZNF560 EEF1D ADI1 RPS21 PGAM1 EXOSC4 ARF4 PPP2R5A RHOB NDUFB11 PHB1 LRMDA RPL31 ADIPOR2 PRKAR2B PHPT1 EIF4A2 IFTAP PGM1 TOMM20 PGLS ACP5 LDHA SLC7A7 CAP1 PLEKHA5 ZNF532 CD81 TIMM9 TSC22D2 WTAP VARS1 ANKRD37 FUNDC2 CEP15 ZNRF1 NFIL3 PER3 ITM2B SPATA20 AMD1 FSAF1 NINJ1 UBE2E2 ARL6IP5 TRAM1 ATP5F1B SLC16A3 HMGB2 PIGP SEL1L LDOC1 PFN2 LARP6 ATP5MG TARDBP JADE1 C1R LRIF1 CSTF3 CYP20A1 CCDC85B PCBP1 SRPX QSOX1 ZNF37A CREG1 HNMT SCIN RAB20 ATRX THEM6 DARS1 SOD1 IFITM1 RHOG CDH2 COL11A2 VPS25 RSBN1L HNRNPA0 HES1 SPARC BCAP29 DYNC2I1 CD24 HNRNPH1 GPR108 IMPA2 TMEM134 ATP5IF1 NDUFAF8 PFKP ADK TMEM14B GAR1 HAGH FNBP1 SHOX RCN2 FKBP7 EPRS1 DAPK2 DEF8 VAV3 CDC42EP1 ANKRD40 PDS5B ELF1 CXCL1 PLAAT3 CNN3 DCP1A RHOA CD68 RPS7 MSR1 UNC93B1 GYPC LDLRAD4 LMAN1 TCEA1 RPL10A SNAI2 CACNB4 NHP2 ENY2 MT-ND4 RPL13A FLOT1 H2BC21 HLA-A MCUR1 TVP23B EIF4A3 ARHGAP5 MAP1LC3B ATPAF2 SSR4 UNC45A PLAUR FOXK1 RPN2 CFL2 HLA-DRA ABCE1 DOK2 PLEKHH2 SMPD1 CREB3 MFF POLR2E GNB2 MORF4L2 ETS2 LAMTOR4 ACTA2 GCSH RIDA COL1A1 TUFM RAC3 SCRN2 SGCD CC2D1A NBEAL1 AEBP1 HECTD1 BAMBI MRPS34 RGS2 BCL7A BCL6 ABCB4 NMB FAM89A PPAN COX6A2 SRP54 SMAD5 PRKDC ITGA6 YY1 TMEM123 DTD1 ASAH1 BUD31 ATP5ME SPART RPL39 COTL1 BMP8B AGPAT5 RPL10 ELL2 IRF9 SEC11A CSTB MYO9B NOL8 RHBDD2 IP6K2 MDH2 CD55 ALPL CSNK1A1 SNRPN PLSCR1 ACTA1 SAP30 SH3GLB1 ASH1L MPG MTSS1 POLG2 SNAI1 NR1D1 NUAK1 TMA7 RRBP1 FBXO32 DGKH CELF2 SNX7 STK39 PTPRC SRPRA UBC RPL8 GDI1 ZEB2 FOXC1 MT-ND4L ACKR3 DUSP14 MLLT11 MCRIP1 RNF130 PSIP1 ALDH3A2 LIX1L SNRPD2 PLOD2 EIF5 TPD52 SQLE CCDC107 IRS1 MT2A NBL1 CALU NUCLEOLIN C5orf15 CFAP68 ATP5MJ SS18L2 KARS1 VDAC3 PFDN5 IER5L IFT57 RSL1D1 CTSF TRNP1 NAA15 HSP90AB1 CORO1A MLEC ASXL1 PTGFR FERMT2 OSTF1 ZNF117 HLA-DPB1 SRSF2 JKAMP KIAA2013 RPL14 RORA MS4A4A TOP2A MKLN1 RRAGD ATF4 COX6C MAP3K8 PLXNA3 HES4 BRD7 ZNF680 UQCRFS1 COPZ2 SRRM1 MYO1E APOC1 MT-ND3 CD99 BTG1 MNS1 HBP1 PTRHD1 ABHD14B THOC7 C19orf12 NRDC SLC25A36 ATP2B1 IGSF6 ARG2 SEC61G NSA2 GAB1 DAB1 SERPINB1 TLN1 CUX1 ARMCX3 HLA-E TOB1 SCOC HLA-B ANKH GSTA1 PMM2 POR MLF2 TFG AK2 MTX1 COL11A1 CTSA SPRYD7 SAMSN1 PEX2 DDX18 ARHGAP18 NFU1 DDX5 MPRIP FAM78B HEXB SLC16A8 MED21 RIN2 SMCO4 SCUBE1 AP2A2 AAMP NPL RPS14 TMEM107 TMEM263 PTPRM DNAJC8 RPL37 PPIB CD37 COL9A1 RNASET2 EIF4B P3H4 S100A4 GNG5 TUBB2B TNFRSF1B ZFPM1 ZNF644 RPS4Y1 FGF7 NEDD8 TBC1D15 EVI2A LRP1 STUB1 TAF7 AP2S1 HEY2 RNASEH2C GSTA4 LIMD2 AIP FCGR2B EIF1 COXFA4L2 HMGN5 COX6B1 SPPL2B NUBP2 MRC2 IVNS1ABP TMEM176A ARL3 PSMD2 MZT2B CD209 USP1 UBB ALDH1A1 MYDGF SUPT16H CDV3 ISG20 TRIB1 ZSCAN18 MCOLN1 ING4 SSR2 XYLT1 ESF1 CFL1 MRPL13 PLIN2 TPBG RPL37A ARID4A LTAP1 PHF3 SYNM STX8 WLS TUBA1B ZNF608 AK4 ICAM1 CD53 CHURC1 DAPK3 CEP95 ERG MRPL2 DNAJB11 BLVRA SAV1 BEX3 EBNA1BP2 TMEM204 CISD1 RHEB POLR2J ATG12 SERPINE2 PTN COX5A CCL2 TXNIP RPS20 FAF1 MEF2C ENO3 DSG2 P2RX4 AACS DNAJB4 FABP5 CNMD APLP2 CCT7 SOX9 MRPL50 KANK1 RLF IGFBP5 SMARCA1 IL10RA SOCS5 GPATCH2 CNPY3 TCEA3 PIAS2 PEPD EPHA2 FARSA ARL2 ANP32B KAT2A TREM2 LY6E PSMB5 ALKBH5 MRPL37 SLK VPS35 HEXA DAP LGALS1 RPL18 GRP TMEM59 DSTN RPS27 NUP58 PTBP1 LSP1 TMEM59L RGCC COL6A3 SEC61A1 B4GALT1 PTMS SDAD1 ARGLU1 CPVL AP2M1 ANXA2R CNOT4 MYLIP RPLP2 LEPROT KIZ SFSWAP NRN1 PSMA7 HMOX1 RAD21 OAZ1 CBX3 MAP3K4 PPP2R5E CIB1 MACF1 UBE2Q1 LIPA RXRA COL3A1 RBPJ SGCB NEFH NRP2 NCBP2AS2 CAMK1 MGLL GLRX EBPL IRX5 TAC4 MRPL22 SQSTM1 PDRG1 PTPRA ADH5 NDUFA1 COPS6 LAPTM4B PJA2 H1-4 BTBD6 RAB31 SERTAD1 FOXP2 FCGRT PLEKHJ1 TMED4 COL9A2 ZCCHC7 UBE2L6 RTF1 PTK2 CENPT ARMC10 NTMT1 MRPS15 BST2 PSMB7 TAX1BP1 PHF14 LMAN2 GLUL SYF2 CREB3L1 PAICS FGFR1 ATP5F1E GNL1 PPIG PACSIN2 CMC2 AP1S2 FAM110B CNKSR3 ASS1 AKAP13 TIMM8B NDUFB9 FADS1 SUCO CAVIN3 FBXO22 COX7A1 DTWD1 OLFML1 ARRDC3 TRMT10C MMP23B SERPINF1 ANXA6 CBX4 NPTN TMEM167A SUCLG2 VDAC1 KIAA0930 FAM177A1 LENG8 CDC42EP4 PDAP1 PRKAR1A PABPC1 PUS7 CXCR4 CDK5RAP3 ZCCHC17 NOVA1 S100A6 FCER1G APEX1 ARHGDIB AHNAK TWIST1 MIA2 FLII CTTN TM2D1 SEM1 S100A10 GNAS DBI HLA-DMA OSTC ACTN4 PTX3 UBE2A NCF4 HSPA1A C2 MPHOSPH6 M6PR CTSD VCF2 BPNT2 WNT11 CYB5D2 HP1BP3 CD33 FUOM VMP1 TRA2A RNMT HSCB DST CCL3 PRR13 TET1 TMEM37 GPX3 RPL7 CTNND2 MRTO4 PGK1 GLS DENR UBE2R2 PPP3CA RRAS POMP S100A1 RPL23 EMP1 SERINC1 DDAH2 SMDT1 TIMP1 SRRM2 NDUFB2 CKS2 ENO2 TUSC2 CARD16 PNRC1 NHERF2 RUVBL1 HOXC10 RANBP3L TSPYL2 PYURF SELENOP SLC14A1 WSB1 MMP13 RASGEF1B STAG1 MYO15A BTF3 ATP6V1F PEMT NDN ATP6AP2 MYLK SMAD2 GFER DECR1 TNFRSF12A JMJD6 MT1A POP4 PHKG1 DHRS3 RGS3 LSM3 C5AR1 CRCP COA3 FYTTD1 UBE2H ZSWIM7 UBE2E3 CMTM3 REXO2 BAX PDE4B CXCL3 RGS19 TTLL7 ENO1 NKX2-2 PRPSAP2 DDX3Y SF1 DAB2 NDUFA2 NOP53 DPYSL3 CD74 ETFDH LOX LRRC1 RBM48 FOSB MT-CYB FYB1 RIMKLA CHMP4A ALKBH7 ANKRD36C MTRF1L ATG14 PRPF31 RAB12 ALDH7A1 KDM5A BSDC1 SELENOK SAT2 CTSC NTHL1 LSMEM1 SYCE1L TSPAN3 RPP21 KRT10 JAML BOP1 CAPZB RPS15A HMGB1 IFI27L1 WASF2 GAPDH KNOP1 EID1 CSPG4 MT-ND6 TM9SF3 BCS1L ELOB DUSP6 MAGEA12 FADS3 EFNA1 TRMT112 RPS19 PER1 NDUFS5 CETN2 COMMD3 UBE2L3 WBP4 MRPL18 CYBC1 TIMP3 PPP1R12A UBXN1 SRGAP2B CD164 NDUFS3 SLC39A1 KDM7A PCSK1N ZDHHC4 USF2 CHRAC1 MID1IP1 MGST3 FSCN1 ADAP2 YPEL3 TTC3 OLFML3 CREBRF CDK10 LNPEP WWTR1 TMUB1 SCFD1 PPP1R18 CLIC1 STEAP4 TWF2 RPL4 CRABP2 FAM3C ALDOC PRAME MAP4K5 LAIR1 YWHAQ PYCARD CSNK2A2 SIRPA SRSF1 GJA1 TMEM179B DLX4 AKAP1 PDK1 MCL1 RNF212 RPL9 EYA1 CDC42EP3 GPR34 TBXAS1 VASP LZIC ZNF24 BZW2 SLC25A37 THOC2 IER3 S100A16 NPM1 ZNF138 BHLHE41 NUPR1 OSBPL9 CHCHD2 PLTP RAP1A PNPLA8 NIFK PSMB1 TAGLN2 EMP2 MRPL1 RPS3 CLMP COLGALT2 SRGN ATXN2L CD302 SDHC TPI1 POM121C PPA2 TMX1 MIMS1 VBP1 ISOC2 PTPN6 KDELR3 SMIM7 AP3D1 SOCS2 TNFRSF11B MFAP2 LAP3 DUT PBDC1 BRI3 LAMP1 STX7 NME1 MORF4L1 COL2A1 COL6A1 RPLP0 DCN SLC39A3 UBA2 CAPZA2 COL8A2 SGCE LARS1 AAMDC EIF3F NIBAN1 HLA-DRB1 PLEKHF1 AP1B1 NDUFA11 HNRNPUL1 PSMD3 SELENBP1 CTSH FCGR2A FCGR3A ID2 DDA1 RAMP1 H1-2 HLA-DQA2 PKN2 TCEAL3 TSHZ2 PAK1IP1 TNFRSF14 PHACTR1 INTS13 NDUFC2 COMMD6 FGL2 RPL5 PFDN4 MRPL47 PSMB9 MRPS10 RIOK3 SURF2 LAMTOR5 ESYT2 RGS13 CD63 ST3GAL1 SNX2 ISLR UQCR10 TRPS1 UBE2V2 PITHD1 P3H2 RPS28 MRPL52 TNNC1 MRPL55 BASP1 PLXND1 ARRDC4 UQCR11 RRS1 CXCL2 SEC11C MRPL23 WWP2 SLC25A13 SLC25A5 MFSD1 CADM1 CAPG EDN2 MARCKSL1 HMGB3 ZNF22 HOXA6 SH2B1 COMMD1 TCEAL8 HS3ST3A1 PPP1R10 ANK3 ITPA SLIT3 ROMO1 CBLN4 WAS SURF1 PNKD CAST BBLN IQGAP2 DBP OST4 USP53 LUM OSER1 RTL8C DEK HNRNPA1L3 TOMM7 PRKG2 RALBP1 EAPP PLEKHO1 VKORC1 PPP1R3C COL16A1 FAM43A STAT1 CLTA TIPRL HAS2 CEBPG COQ4 SELENOW ARL4D ZBTB35 UBE2K ING1 CD4 PALLD HLA-DQA1 OCIAD1 DRC9 DAZAP2 LAPTM4A MPP1 COPS8 OSBPL1A DNAJC21 ITSN1 IWS1 CHST3 TFRC RASD1 EVL ATAT1 COXFA4L3 ATXN7L3B SLC2A3 RAB3GAP1 NCLN DRG2 BNIP3 NAGK H2AC6 TMEM259 MRPS14 ZFAND5 PARD3 SLC2A11 ASNS SCX NDUFS7 MAGEA3 PLAU H2AJ NDUFV2 HSPE1 SPEF2 PDE4DIP SP7 NIPSNAP3A SMTN PSMG3 SLC1A5 UAP1 DAZAP1 TRIM4 PREX1 BET1 TMCO1 FLRT3 NICOL1 TMEM258 SLC25A4 PEX1 PLOD3 RBBP7 TRIB2 RPL30 NIT2 F13A1 NDUFS4 RETREG1 TMEM45A GAMT LTC4S BMS1 MAP2K3 H1-3 PPM1A PILRA PCM1 NEGR1 DDRGK1 TSPAN6 ITGB1 TSC22D3 GID4 MRPS6 GLG1 HILPDA BNIP3L TRIP11 LGALS9 RBIS ERC1 IL1B TYROBP FAM32A OMD ACTN1 CMSS1 IFNGR1 C1orf162 TF RPL7A C8orf82 GTF2I SEC13 SPAG16 HSD17B11 GORASP2 BEX4 GOLGA4 PMP22 PRRC2C NAPRT EIF4H EIF3H GPSM3 VASN PES1 PPP1R1B CCNB1IP1 EWSR1 P4HA1 ARL6IP1 CPE SINHCAF YPEL2 MAP1LC3A CSNK1G2 MCRIP2 ARID5B RNF187 TNFAIP2 TAF1D TMA16 GRB2 SUMF2 LRP10 METTL23 SPATC1L EIF3K RPS27L SCAMP2 PTGES SCUBE3 LILRB5 VAPA FLYWCH2 LDHB ACP1 MT1X PDCD7 AIF1 POU3F1 NPM3 DYNLT3 NCK2 RUNX2 ULK2 UGP2 THOP1 FKBP1A CD36 PSMG2 SRGAP2C DCTD NFIX SORD TIMM17A PRP4K MBIP PBX1 FRG1 ADSS1 MDFIC CTSZ GPSM2 COX7C POLR2B PNMA2 ATP6V0E1 SMIM26 POLR2K H2AZ2 FRMD6 DHX30 VPS13C DGUOK USP9X RGS21 RAI1 HSD17B10 BAG2 NDUFAB1 MEPE CIAO1 CHD2 PSME2 AHCY DDIT3 OAZ2 HSBP1 GPNMB NAA16 WDR45B FLNA HMG20B SKIL DDX3X RNF217 BOD1 MRPL12 CDK6 HTRA2 QPRT CITED4 SF3A2 RNF169 TARS3 MDK CHID1 GATAD1 DYNLT1 GPX8 ANKRD12 PENK HSPH1 CTSL SEZ6L2 TSPAN13 MNAT1 SDC2 ZCWPW1 RPS29 UPF3A RAB5C ARCN1 CD83 LYN PSORS1C1 SRP14 TNS3 ARPC1A PPP1R14B ERN1 ALOX5AP SRSF11 APP ARPC2 YARS1 AOPEP GPX7 NCOA4 COA8 STXBP3 ATP5PO TPM1 MCM3 SRP9 SPINT2 IDH2 TIPARP RPS19BP1 XBP1 ZC3HAV1 SLC25A39 JAM2 PLEK AKAP9 PPIC MED13 PSME1 LAPTM5 KTN1 DUSP23 INTS1 SETBP1 CASP1 CST3 MORN2 NDRG1 SLC40A1 TTC1 SHMT2 GBE1 RBM23 TIMM8A ARPC3 SF3B6 ZFP36 HERC2 CLNS1A TCF7L2 ANKRD65 CA2 NDUFA3 FUCA2 ATP1B1 FAM162A VGLL4 LMO4 MARCKS FBLN1 GOLGA8B CDH8 PPP1R16A FTL THAP5 LCP1 CXCL8 SNRPE SPSB3 C12orf75 SGK1 RPA2 ABCA8 CD44 CDKN2D SNAPC1 NR2F6 GALE PTPN12 RYK PMAIP1 MT-ND1 H2AX CHST7 CERS2 NAA38 PRPF8 MAP1B MTHFD2 APPL1 ATL3 EAF2 GLMP C19orf53 RCN1 HSPBP1 MSI2 DNAJA2 CD163 SOD2 DNAJB6 GCHFR CSF1R FKBP11 ZNRD2 LY96 PTGS2 EIF2S1 CCL4 COX7A2 MAPK7 TNFAIP3 GABARAP RPL27 FHL1 COX5B PLA2G15 TUBB2A ACTB SCRG1 FRMD4B CDC34 PLA2G7 PHTF2 IRX3 SELENOS RTL8A H4C5 PAK2 ACTR10 STN1 NSMCE1 SNTB2 CHPF FXYD1 SH3BGRL3 SPEN PSMA3 PURA RGS1 NTM RPL7L1 BOD1L1 NAT14 IL11RA PTPRZ1 SGTA NDUFV3 FOS RCC1L PTPN2 ANP32E PIERCE2 AARSD1 SMCR8 STRAP POLG ECH1 RPS12 ANGPTL4 MMADHC P4HA2 C8B ARHGAP4 CCDC152 CHAD AHNAK2 RSF1 SGMS2 FNDC3B RB1 SERINC5 CALM3 COA4 ACAN IFI30 HS6ST1 HSD17B7 OTUD1 PLAAT4 TP53I3 ARPC4 LY86 PODNL1 IGF2BP2 P3H1 DCAF13 FTH1 WSCD2 GRN TMEM203 TOP3A RPS8 CTHRC1 LSM12 PSAP SIVA1 LMNA KCMF1 NOP16 RAB27A GADD45A IAH1 NAP1L5 TPM3 TMEM175 SYT8 SNRPG CA3 SYPL1 GSTK1 MRPS21 PEG10 MIA3 PCOLCE2 SNX3 IBSP MAD1L1 BTBD2 AKAP10 DHX29 CDKN1C BRD2 ARL4C GAP43 ATP5PF PIGH CMAS ATP5F1D TOR1AIP2 COPS2 BYSL ERP29 C1QA VEGFA TUBA4A RSRC1 KMT2A UFM1 POLR1C GRIA2 BAG1 ARL4A TCP1 FBXO9 HNRNPAB LPAR6 LUC7L3 ISG15 DNPH1 TM2D3 INSC HSPB2 TMEM14A ERO1A FHL2 DCTPP1 MSRB3 SRI BRD9 REL TMEM43 REG1A NELFE MBD3 BAZ1B GNG11 HAX1 MS4A6A CERCAM KDELR2 CTBS ARFGAP3 CYRIB NDUFA13 RAC2 CCNB2 UNC5B ETFRF1 GOLM1 OAT PDIA5 H1-10 PPP1R35 SLC39A14 TMSB10 MSRB2 GRAMD2B MYL6 PDCD5 YWHAG BTF3L4 MT1F PSMB3 NT5C ANXA1 TMEM243 ATOX1 EIF2A ZFYVE21 CHLSN MXI1 DUSP1 EVI2B SLC29A1 CCNG1 ITGB2 RFT1 USP11 LMF2 COLEC12 COX7B LARP1B HCK ZNF277 ADARB1 CIART SQOR SLC5A3 POLR2I MRPL46 VCAN OARD1 GSN ADGRA3 CLEC2B IFRD1 TAPBP EGLN3 ESCO1 UPF3B KLHDC2 RELT CD46 CCN1 CYSLTR1 ALYREF PI15 LGALS3 RAB2A LY6K ATP5MC3 FCN1 MRPL51 ARRB2 ZC3H8 ZYX HINT1 SHOX2 TENT5C C1orf122 RSRC2 MICA ITGA11 TYMP TMEM98 AUP1 ZNHIT1 H2BC5 H3-3A DRC3 RPS18 IGF1 CD14 BHLHE40 ACTR8 ROCK1 RENBP NUDC NDEL1 JUND ATP6V0B RNASE6 RHOBTB3 HERPUD1 PSMC5 MT1G RNASE1 AGO2 FAM133B HYI CCDC14 RAB1A PMPCB NSD3 EXOSC8 FGFR3 HIKESHI CENPF TMED3 VMA21 ABRACL MPEG1 ACTR3B AK1 C18orf32 ZNF273 CYTH4 VWA1 MRC1 MIA PCDH9 CAMTA1 SELENOM CANX AIMP2 CIRBP MELTF SLC2A1 WDR18 ARHGEF9 ELOC ZNF385B RAB13 SSR3 MATN2 ZFAND2A ZNF655 TXNL1 RPL12 GALM SPP1 RSL24D1 PTGES3 TCEAL4 SERINC3 ACIN1 CRYL1 NDUFAF3 PDCD10 SPCS2 CSTA ZNF428 CMPK1 MBTPS1 TMEM176B HMGXB3 PABPC4 PLK3 CHI3L2 ANXA2 RDH11 GHITM TTC14 PDK4 PFKFB4 FAU PCBP4 PLA2G4A FDX1 KANK2 NAMPT CCN2 ELN HNRNPF FCGR1A AFG3L2 GMFG SERPINA1 HCLS1 EIF3G DRAM2 KDSR FKBP4 OTOA RAB11A CITED2 TNFSF13B SBDS TPM2 EIF1AY OTUD7B TLE4 EMP3 H2AC11 RASSF1 TPD52L1 RPL32 SNX13 ZFAND6 NUDT11 VIM NDUFB10 AKR1B1 SDC4 BZW1 ELAC2 CSAG1 FXR1 CARD19 DAAM1 SAMD1 CLINT1 MYH10 RPS17 NNMT EEF2 CYBA PTPRE RALY GEMIN8 PRRX1 SULF1 NFKBIZ FKBP3 MT-CO3 DUSP2 RPS11 SOX6 CRYAB SLC3A2 TMEM80 RNF126 C19orf25 SLCO2B1 HADH RPL34 POLR2L SOD3 VDAC2 HLA-DMB RPL36A RGS16 PRELP PGAM2 EGR1 C1QC WIPF1 TRAPPC1 TSC22D1 RBM33 NPC2 SCGB3A2 MED4 NUB1 ACTG1 IER2 MAGIX APOE VAMP8 SAR1A SUGT1 STAB1 THY1 H2AC20 RAB9A PSMA1 OXCT1 PRPSAP1 SUZ12 GLI4 UQCRQ UCHL1 ECI1 TRIR KLHDC3 DDT IKBIP NSMCE3 HSPA8 NCOR1 PDXDC1 MAFF NFIC DDX39B CAVIN1 SOX11 IGFBP3 C1orf21 MXRA8 SNRPA CALHM6 MT-CO2 PDCD2 KLHL21 UCP2 ETS1 GADD45B PRDX4 HSPA1B SPI1 MAGED1 RPL17 LST1 HAPLN1 LYZ CBR1 ATM RPL28 CSKMT NDUFA8 BLVRB CYBB SLC16A1 TNC PLK2 FERMT3 TMEM238 CSNK2B OGN CD151 ADPRS MT-CO1 CFD RBAK-RBAKDN RANBP1 SLC31A2 RPL38 FLCN BBX SFXN1 CTDSPL STRN3 MT1M NOP10 SSB PPP1R15A CBX1 EMC9 GPC1 RASSF4 FGFBP2 CCDC47 NFAT5 CCNL1 VSIG4 STMN1 HLA-DQB1 G0S2 DDR2 GATM CCPG1 MAGED2 CD86 FBXW11 RPP25 ARF6 ZMIZ1 BSG SYT11 ENPP2 PDLIM4 RRP9 CLK1 GPT2 SAT1 EEF1A1 CCDC12 MOK RGS10 DKC1 WDR27 PDIA6 SETD5 TMEM106B MPST MAP7D3 STXBP2 EMC4 CEP57 WIPI2 ZNF507 ATF6B SERF2 EIF5B RTRAF PGRMC1 GPRC5C NUP214 LPCAT2 NRBF2 MAP2K2 CALD1 SAMHD1 SLC17A9 PRDX5 SMAD4 HLA-C FUNDC1 MTDH HSP90AA1 ZHX1 CRELD1 CD300A NUCKS1 DNAJB9 BARX1 C3AR1 DHPS RPS3A CEBPB TKT NCAM1 EXOSC7 COX7A2L NDUFA5 PDCD6 MYADM CD109 GMPR2 PTGDS MAF GSTM3 GPS1 DYNC1I2 CNIH1 MEF2A RYBP MSN FAIM PPDPF EFNB3 MALSU1 IMMP2L MAN1A2 ID3 UQCRB ARL1 CNN2 RPS24 C1orf54 PRKD3 MAN1B1 CXCL16 INTS6 RPS15 SLC25A6 TMSB4X PHF20L1 BAIAP2L1 RBM10 CCDC50 ITGA10 MED9 APRT BMP4 CALM2 BANF1 PRTFDC1 BLOC1S1 PSMC6 IL18 ZNF593 COL6A2 SUCLA2 MRPL19 ITGB1BP1 RPL18A MRPS25 BAG5 FLNB KPNA4 SNX6 COX19 TIMM13 CENPV YBEY ABCA1 JPT1 MTCH1 GGH CHD9 CORO1B TPT1 TPR TXN2 TPST1 N4BP2L2 RPS4X TCF25 MT1E CDKN2A SERPINH1 HNRNPA1 RPS2 NUDT14 HAVCR2 RBP7 CREB5 PITX2 PITPNC1 CSGALNACT2 TMEM119 ULBP2 PIM3 PPP2CB RPL27A RPS27A RAB32 DNAJB1 SIX1 MXRA7 GTF2A2 FOXD1 A2M KDM2A GOLGB1 TCEAL9 MAT2A ADCY1 TRPV4 IRF8 DPY19L3 MDH1 ENAH KHDRBS3 EPN2 NAA10 RUFY3 LSM2 PSMD12 PIGL CMTM8 UBE2M NOG MYC ORMDL2 FKBP10 TUT4 IL1RN HNRNPA2B1 MAP3K13 RPS5 MRPS33 PRRT2 SERBP1 AZIN1 ACBD3 ADM ARHGDIA ATF5 JUNB MALT1 CHI3L1 KHDRBS1 PFN1 PLP2 GAL ZFP36L1 EGLN1 VAMP2 PLD3 BRD4 DDX24 LUZP1 TTC19 S100A11 GPR183 EFHD2 TXN IFRD2 PMM1 ULBP1 KCNMA1 ZNF302 RPL29 RILPL2 HCST FOSL2 EGFL7 PRKCA AFDN IL1R1 TOM1L2 MRPL24 DBNL MACROD1 RPL24 MLLT1 SEC61B EFHC1 NOL3 ECRG4 SLC26A7 PDGFD TUBA1A SPTSSA PCLAF PHB2 SDCBP CNDP2 RPL26 DEPP1 IER3IP1 GLIPR1 RPL36AL SGF29 LGALS3BP PTGR1 HLA-DPA1 EIF2AK1 EIF3D COL5A2 RERE ZNF287 DNAJC1 MS4A7 RPS13 MAFB TERF2IP EIF3E DNAJC2 ATP6V1B2 NAP1L1 B2M COPS3 IER5 RPS6KA5 RPLP1 PTH1R SLC38A2 OFD1 GNPAT GNAI1 IFI27L2 FOLR2 MGP GTF2H5 TMBIM4 TMBIM6 SF3B1 RPL36 S100A9 MAP1A PDIA4 MBD2 ANKRD11 RBMX FXYD5 HDDC3 PAK1 CD52 EDIL3 IFITM2 HNRNPDL S100A13 TAX1BP3 TMEM126A PGP PRR3 DHX40 MCFD2 SPCS1 MRPS17 IL6ST TOX4 CCDC88A PRELID1 NME4 MANF SOX4 SCPEP1 RUNX1 SLAMF9 YBX1 EPYC RHOQ LMCD1 FKBP8 ASMTL ARPC1B TMTC2 SCAMP4 OPTN CARHSP1 TPP1 HBEGF FABP3 MRPS11 PYGL QTRT1 ADIRF ECI2 SLC75A1 GOLGA8A ALG5 PRRG1 PSMD8 BCL3 EIF4G1 PCOLCE ABHD12 MT-ND2 ANTXR1 CDK16 ACADM CD93 CTNNB1 RABEPK MTPN XRN2 CCL28 RSBN1 CTSB ZCCHC8 LAS1L TATDN1 GSTP1 LGMN LTA4H MUC1 MIER1 LETM1 MIF RPL21 CLTC DACT3 KMT2E COPS5 ANXA11 TMF1 POP1 C1GALT1 FPR1 MAML2 CGGBP1 MKNK1 POLDIP2 UQCRC2 KLF2 MGAT1 COL1A2 LILRB4 ZFP36L2 UPP1 ZCCHC10 LSM7 PLPP5 SYAP1 ADISSP UBE2B PRR7 RALGAPA1 IGSF8 MRPL15 FUCA1 VEGFB SNRNP27 CIBAR1 DDX50 TOR3A B9D1 COL5A1
